Paper: PMC6372064
Gene lists read by software from the paper's tables and supplementary files (Rummagene). Names were converted to human gene symbols, whatever the organism studied; row order is not kept.

Column: v1.xml-Table_1-gene
Genes (27): LCE2B, KAT6A, ANTXR2, SENP6, TBX3, CDH12, TBL1XR1, ADAM28, ASH1L, RGMB, NDST4, PPP2R2A, CNOT3, PDE4D, PLPP1, IL6ST, NCOA7, ARID1A, MAP3K1, PIK3R1, ROBO1, ZNF292, CASZ1, RPL11, ZMYM3, LRP1B, USP28
